Paper: PMC12204659
Gene lists read by software from the paper's tables and supplementary files (Rummagene). Names were converted to human gene symbols, whatever the organism studied; row order is not kept.

Column: TJO-15-236.nxml-Table_2-Altered_genes
Genes (11): BTG1, BTG2, CD79B, CDKN2A, ETV6, IGLL5, IRF4, MYD88, PIM1, PTEN, TBL1XR1
